Source: Rummagene, which extracts columns of genes from supplementary tables. Genes are given as human symbols even where the study used another organism, and not in the table's order.

Genes (8): F2 MN1 MSGN1 NSMAF NXN SERBP1 SMIM12 ZMIZ1
Column: ehp.1509966.nxml--Reference_gene_name
Caption: (Table 1). Specifically, cross-sectional data from two independent subsamples of the KORA study (KORA F**3**)  Characteristics of the CpG sites from meta-analysis of 28-day trailing average, significant with Bonferroni method, or FDR significant and located in a gene with another CpG that meets genome-wide significance, or FDR significant and Bonferroni significant at shorter time-windowNASSERBP1C1orf212TSPYL6; ACYP2MSGN1ACVR2B-AS1NSMAFNAgZMIZ1F2NXNMN1

Paper: PMC4937859
